Paper: PMC12352904
Gene lists read by software from the paper's tables and supplementary files (Rummagene). Names were converted to human gene symbols, whatever the organism studied; row order is not kept.

Column: jci-135-184597-s268.pdf-2-A1BG
Genes (11): APOA1, APOA2, AGT, ALB, ACTC1, APOC1, APOA4, AFM, APOC2, A2M, AMBP

Column: jci-135-184597-s268.pdf-2-APOC3
Genes (11): BIN2, APOE, C4A, C9, ARPC2, C5, ARF1, C4BPA, AZGP1, APOD, APOL1

Column: jci-135-184597-s268.pdf-2-CA1
Genes (11): FGA, CD9, HBA1, DCD, HP, CP, CD36, GP1BA, FGG, FGB, GC

Column: jci-135-184597-s268.pdf-2-SERPINA6
Genes (9): SERPIND1, TUBB, SLC4A1, TF, SPTLC2, SERPING1, SYNE1, SERPINC1, STOM

Column: jci-135-184597-s268.pdf-3-B4GALT1
Genes (29): PCSK6, QSOX1, SERPINE1, NID2, GLG1, CXCL5, CALU, VEGFC, APLP2, FAM3C, XYLT2, PDGFA, IGF2, SERPINE2, CLEC11A, CCN2, APP, NID1, ANGPT1, DNAJC3, TFPI, PF4, EFEMP1, LOXL3, PDGFB, PDGFD, MAN1A1, CXCL3, MAN2A1

Column: jci-135-184597-s268.pdf-3-FSTL1
Genes (27): PPBP, CTSW, F5, HPSE, TGFB1, CTSA, RARRES2, PSAP, VWF, ANG, SPARC, LTBP1, CTSD, EMILIN1, THBS1, CCL5, DAG1, SEC23IP, MMRN1, DPP7, PROS1, CST3, SPP2, ECM1, NUCB1, SRGN, TPP1

Column: jci-135-184597-s268.pdf-4-MAN1A1
Genes (37): PDGFD, SEC23IP, TFPI, IGF2, SERPINE1, THBS1, VEGFC, PF4, TGFB1, SRGN, CXCL5, CALU, VWF, CXCL3, DNAJC3, FAM3C, SERPINE2, LTBP1, PDGFA, APP, LOXL3, CTSW, PSAP, PROS1, MAN2A1, EFEMP1, FSTL1, TIMP1, F5, ANG, PCSK6, NID2, CST3, CCL5, PDGFB, NID1, SPARC

Column: jci-135-184597-s275.xlsx-Figure_1E-Correlation_of_top_100_upregulated_platelet_lysate_proteins_in_response_to_thrombin_with_serum_fructosamine
Genes (98): ISYNA1, PBDC1, CRYZL1, PLP2, FECH, SCRN3, MT-ATP6, PPP1R14B, PLAA, KPNA6, SPTLC2, TPD52, CLASP2, SLC3A2, CCDC91, IGF2BP2, ALDOC, TRIM23, EPN1, DSP, PIP5K1C, VIL1, ADISSP, IDH3B, ITIH1, SHOC2, PRAF2, HACL2, SNAPIN, UBAP2L, MBOAT2, NDUFA12, CLCN4, OSBP, CHID1, PLCB3, GOLPH3, HNRNPA3, IKBKB, MYCBP2, CUTA, METTL26, TIMP3, FGD4, MGAT4B, TIPRL, TOMM40, ELOVL7, CDIPT, EHBP1L1, PHPT1, KCMF1, MPP7, AFTPH, C9, XYLT2, CPOX, ANKRD28, BANK1, COX7C, PIP4K2C, ANKS1A, COMMD3, GOLGB1, SNX12, MADD, VPS16, HECTD4, TC2N, NQO2, COPG2, FXR1, HNRNPF, TNS1, EMC2, TNFAIP8, IDH3G, TBXA2R, DCPH1, UBE2Z, SEC61B, MYO9B, OPHN1, IQGAP1, ACTG1, TUBB2A, OVCA2, RAB8B, NUMB, FOXF1, MOB3C, PLCG2, INPP5A, RAB31, CPNE2, PTPN18, MAN2C1, NDUFB5
